Paper: PMC8807365
Gene lists read by software from the paper's tables and supplementary files (Rummagene). Names were converted to human gene symbols, whatever the organism studied; row order is not kept.

Column: MOL2-16-683-s006.xlsx-Supplemental_Table_4-Supplemental_Table_4_Top_20_predicted_transcription_factors_binding_to_promoters_of_downregulated_genes_in_5-aza_resistant_cells
Caption: line ranged from three to five and included EZH2, JARID2, SUZ12, and EED (Table **S4**)  Table S4. Top 20 predicted transcription factors binding to promoters of downregulated genes in 5‐aza resistant cells  Click here for additional data file
Genes (21): ASCL1 BMI1 CBFB CTCF CTCFL EED EZH2 GTF2I JARID2 JMJD6 KDM2B MAX MBD2 MYH11 REST RNF2 RUNX1T1 SNAI2 SUZ12 TF ZNF263

Column: MOL2-16-683-s006.xlsx-Supplemental_Table_4-Unnamed_7
Genes (21): ASCL1 CTCF EOMES ESR1 EZH2 FOXA1 FOXA2 FOXH1 GATA4 GTF2I JARID2 NANOG OTX2 POU5F1 RAD21 REST SMAD3 SMC3 SOX2 SUZ12 TF

Column: MOL2-16-683-s006.xlsx-Supplemental_Table_4-Unnamed_14
Genes (21): AR ASCL1 CTCF CTCFL EED ESR1 EZH2 GTF2I JARID2 JMJD6 KDM2B RAD21 REST RNF2 SMC1A SMC3 SNAI2 STAG1 SUMO1 SUZ12 TF

Column: MOL2-16-683-s007.xlsx-Supplemental_Table_7-Supplemental_Table_7_Top_20_predicted_transcription_factors_binding_to_promoters_of_downregulated_genes_in_2102EP-DNMT3BKD_cells
Caption: cells, which included EZH2, JARID2, and SUZ12 in the top 20 predicted binders (Table **S7**)  Table S7. Top 20 predicted transcription factors binding to promoters of downregulated genes in 2102EP‐DNMT3BKD cells  Click here for additional data file
Genes (21): ASCL1 CTCF CTCFL E2F1 EZH2 JARID2 JMJD6 KDM2B MBD2 NRF1 RAD21 REST RNF2 SMC1A SMC3 SNAI2 SUMO1 SUZ12 TET3 TF WDR5

Column: MOL2-16-683-s004.xlsx-Supplemental_Table_2-Unnamed_8
Caption: 544 genes, respectively. The identity of these differentially expressed genes is provided in Table **S2**  Table S2. Differentially expressed genes in 5‐aza resistant cells with FDR ≤ 0.01 and absolute fold change ≥ 1.5  Click here for additional data file
Genes (2185): AADACL3 AARD AASS ABAT ABCA1 ABCA12 ABCA13 ABCA2 ABCA3 ABCA4 ABCA5 ABCB6 ABCB9 ABCG1 ABCG2 ABCG4 ABHD6 ABLIM3 ABR ACADSB ACAN ACAP2 ACAT1 ACAT2 ACCS ACE ACKR3 ACP5 ACSL1 ACSL4 ACSL5 ACSS1 ACTA2 ACTC1 ACTL6A ACTN3 ADAD2 ADAM12 ADAMTS1 ADAMTS10 ADAMTS14 ADAMTS16 ADAMTS17 ADAMTS18 ADAMTS19 ADAMTS2 ADAMTS3 ADAMTS4 ADAMTS7 ADAMTS9 ADAMTSL1 ADAMTSL2 ADAMTSL3 ADAMTSL5 ADAP2 ADCK5 ADCY1 ADCY8 ADCYAP1R1 ADGRA1 ADGRA2 ADGRB2 ADGRD1 ADGRD2 ADGRE1 ADGRF5 ADGRG2 ADGRG5 ADGRG6 ADGRL3 ADGRL4 ADRB1 AFAP1L1 AFF3 AGER AGL AGMAT AHNAK2 AICDA AIFM3 AIRE AK5 AKR1E2 ALDH1B1 ALDH1L1 ALDH3A2 ALDH3B1 ALKBH2 ALOX12 ALOX12B ALOX5AP ALOXE3 ALPG ALPK2 ALPK3 ALPP ALS2CL ALX3 ALX4 AMER3 AMOT AMOTL2 AMPH AMY2B AMZ1 ANGPTL4 ANKLE1 ANKRD1 ANKRD13B ANKRD18B ANKRD35 ANKRD44 ANKRD6 ANKRD65 ANKS1B AP5Z1 APC2 APCDD1 APCDD1L APH1B APLNR APLP1 APOB APOBEC3C APOBEC3D APOBEC3F APOBEC3G APOE AR ARG1 ARHGAP24 ARHGAP31 ARHGAP4 ARHGAP6 ARHGAP9 ARHGEF9 ARID5B ARL10 ARL4D ARMCX3 ARNT2 ARPIN ARRDC2 ARRDC4 ARX ASAP2 ASB2 ASL ASPNAT ATCAY ATL1 ATOH1 ATOH8 ATP10A ATP10D ATP12A ATP13A3 ATP1A2 ATP1A3 ATP1B2 ATP2A1 ATP2A3 ATP6V0E2 ATP7A ATP8A1 ATP8A2 ATP8B3 ATP8B4 AURKC AUTS2 AXIN2 B3GALT1 B3GNT7 B4GALNT1 B4GALNT2 B4GALNT4 BAALC BACE2 BAHCC1 BAIAP2L2 BAIAP3 BASP1 BATF3 BBOX1 BCAN BCHE BCL11B BCL6B BDNF BEAN1 BEND6 BEST4 BEX1 BEX2 BEX5 BFSP2 BGN BHLHE41 BHMT BICC1 BICDL2 BIK BIN2 BLVRB BMERB1 BMP2 BMP2K BMPER BMPR1B BNC1 BRSK2 BRWD3 BSN BSND BSPRY BST1 BST2 BTG4 C10orf95 C11orf16 C11orf87 C14orf132 C16orf78 C16orf89 C17orf107 C19orf33 C19orf81 C1QL1 C1QTNF1 C1R C1RL C1S C1orf116 C1orf226 C1orf94 C22orf23 C2CD4C C2orf72 C3 C4orf51 C4orf54 C5 C5orf63 C7orf57 C8orf34 CA12 CA3 CA4 CA8 CABP7 CACNA1A CACNA1B CACNA1C CACNA1D CACNA1E CACNA1G CACNA1H CACNA2D2 CACNG7 CACNG8 CADM2 CADM3 CADPS CADPS2 CALB2 CALCR CALHM2 CALHM5 CALY CAMK1D CAMK2N1 CAMKV CAPN6 CAPS CARMIL3 CASKIN1 CASQ1 CASS4 CAT CATSPERG CAV2 CAVIN3 CBLN1 CBR1 CBR3 CBX4 CC2D2B CCBE1 CCDC141 CCDC144A CCDC152 CCDC159 CCDC172 CCDC184 CCDC190 CCDC3 CCDC60 CCDC68 CCDC7 CCDC80 CCDC92 CCDC92B CCNA1 CCND1 CCND2 CCPG1 CCR10 CCR3 CCR7 CCSAP CD163L1 CD226 CD248 CD33 CD34 CD3D CD53 CD6 CD70 CDC14B CDC42EP4 CDC42EP5 CDH11 CDH23 CDH4 CDH5 CDH6 CDK20 CDKL1 CDKN2B CDX1 CDX2 CDYL2 CEACAM1 CELF3 CELF4 CELF5 CELSR3 CEMIP CEND1 CENPVL3 CEP19 CER1 CFAP46 CFAP95 CFD CFHR3 CFP CFTR CGAS CGREF1 CH25H CHD3 CHD7 CHGB CHN2 CHODL CHRDL1 CHRNB4 CHST1 CHST15 CHST2 CHST6 CHST8 CHST9 CISD3 CITED1 CKMT1A CKMT1B CKMT2 CLC CLCA2 CLCN2 CLDN10 CLDN19 CLDN9 CLEC11A CLEC2L CLEC4D CLEC6A CLEC7A CLIC6 CLIP3 CLIP4 CLSTN2 CLU CMKLR1 CNKSR2 CNMD CNN1 CNNM1 CNR1 CNTFR CNTN1 CNTN3 CNTNAP1 COCH COL11A1 COL12A1 COL14A1 COL17A1 COL1A1 COL1A2 COL20A1 COL21A1 COL22A1 COL23A1 COL24A1 COL2A1 COL3A1 COL4A6 COL5A2 COL5A3 COL6A1 COL6A2 COL6A3 COL8A1 COL9A1 COLEC12 COLQ COMP CORO1A COXFA4L3 CPA4 CPAMD8 CPLX1 CPLX2 CPLX3 CPM CPNE4 CPQ CPZ CR1L CR2 CRACR2A CREB3L1 CRIP1 CRISPLD2 CRLF1 CRTAC1 CRTC3 CRYAB CRYBB1 CRYBG1 CRYGB CRYGD CSF1R CSH1 CSH2 CSKMT CSMD1 CSMD2 CSPG5 CSRP1 CST1 CT83 CTNNA3 CTNND2 CTSB CTSF CTSO CTSZ CXCL1 CXCL16 CXCL5 CXCR2 CXCR4 CXXC5 CYBA CYBB CYBRD1 CYGB CYP1A1 CYP26A1 CYP2S1 CYP4X1 CYP51A1 CYP7B1 CYRIA CYS1 CYYR1 DAB1 DACT1 DACT3 DCAF12L1 DCAF4L1 DCC DCDC2 DCHS1 DCHS2 DCX DDC DDIT4 DDIT4L DDR2 DDX25 DDX43 DDX60L DECR1 DENND1C DENND2C DENND3 DENND6B DEPTOR DGAT2 DGKB DGKI DGKK DGKQ DHCR7 DIO2 DIRAS1 DISP3 DKK2 DKK3 DLG1 DLGAP1 DLGAP3 DLK1 DLK2 DLL3 DLX2 DLX3 DLX4 DMBX1 DMC1 DMRTB1 DMTN DNAAF11 DNAAF3 DNAH11 DNAH2 DNAH5 DNAJA4 DNASE2 DND1 DNER DNM3 DNMT3B DNMT3L DOC2A DOC2B DOCK10 DOCK2 DOCK6 DPF1 DPP10 DPPA2 DPPA3 DPPA5 DPY19L2 DPYSL5 DRC9 DRD2 DRD4 DSC3 DSCAML1 DSEL DSP DTWD2 DTX1 DTX3 DUSP23 DUSP26 DUSP4 DUSP8 DUSP9 DUXB DYNLT2B DYRK3 DYSF E2F2 E2F5 EBF1 EBF3 EBF4 ECEL1 ECHDC2 ECHDC3 EDEM3 EDN1 EDNRB EED EEF1AKMT1 EFEMP1 EFEMP2 EFR3B EGFL6 EGFLAM EHBP1L1 EHD2 ELAPOR1 ELAVL3 ELAVL4 ELFN2 ELMO1 ELOVL2 ELOVL4 EMILIN1 EMP1 EN1 ENPEP ENPP6 ENTPD1 ENTPD2 ENTREP1 ENTREP2 EOMES EPB41L3 EPHA10 EPHA3 EPHA7 EPHB2 EPHB6 EPOP EPOR ERICH5 ERO1B ERV3-1 ESR1 ESYT3 EVC2 EVI2A EVI5L EVPL EVX1 EXOC3L2 EYA2 F10 F11 F2RL2 F5 FABP3 FADS1 FAM110C FAM111B FAM114A1 FAM131A FAM151A FAM163A FAM167A FAM174A FAM20C FAM222A FAM228B FAM241A FAM24B FAM43B FAM50B FAM53A FAM89A FAM9C FAT3 FAT4 FBLN2 FBLN5 FBN1 FBN2 FBN3 FBXL13 FBXL16 FBXL7 FBXO2 FBXO32 FBXO41 FBXO44 FBXO45 FCGBP FCMR FCRL3 FCRLB FGD5 FGF1 FGF10 FGF16 FGF17 FGF18 FGF19 FGF4 FGF8 FGFBP1 FGFBP3 FGFR3 FGFRL1 FHIP2B FHL1 FHOD3 FKBP9 FLG FLNB FLNC FLRT1 FLRT2 FLT1 FMN2 FMO5 FMOD FN1 FN3K FNDC1 FNDC10 FOS FOSL2 FOXB1 FOXC2 FOXD1 FOXD3 FOXE1 FOXG1 FOXH1 FOXJ1 FOXN4 FRAS1 FRAT2 FRG2C FRMPD3 FRMPD4 FRRS1 FRZB FST FUCA1 FUOM FUT3 FUT9 FYB2 FYTTD1 FZD10 FZD7 GAB3 GABBR2 GABRA3 GABRB2 GABRD GABRE GABRQ GAD2 GADD45G GAL3ST3 GAL3ST4 GALC GALNT12 GALNT18 GALNT5 GALR2 GAREM2 GAS6 GATA5 GATM GBP1 GBP2 GBP3 GCK GCNA GDA GDF15 GDF6 GDNF GEM GFRA2 GH2 GHDC GHR GHRH GHRL GIP GJA3 GJB3 GLCCI1 GLI1 GLIPR1 GLIS1 GLUD2 GMPR GNAL GNAO1 GNAZ GNG4 GNG7 GPAT3 GPC4 GPC6 GPHRB GPM6B GPR132 GPR137B GPR143 GPR155 GPR176 GPR20 GPR37 GPR39 GPR4 GPR87 GPRC5C GPRIN1 GPX2 GPX7 GRAP GRAP2 GRB7 GREB1L GREM1 GRIA1 GRID1 GRID2IP GRIK2 GRIK3 GRIK5 GRIN2A GRIN2C GRIN3B GRM2 GRPR GSDME GSG1L GSTA4 GSTM3 GSTT2B GTSF1 GUCY1B1 GXYLT2 GYPC H1-0 H3Y1 H3Y2 HAND1 HAPLN1 HAS1 HBEGF HDAC9 HDGF HECW1 HECW2 HEPH HESX1 HEYL HFE HHIPL1 HHLA1 HIF3A HKDC1 HLA-A HLA-B HLA-DOA HLA-DQA1 HLA-DQB1 HLA-DRB1 HLA-F HMCN1 HMGB1 HMX1 HNF4G HNRNPCL1 HOMER2 HOPX HORMAD1 HOXA1 HOXA10 HOXA13 HOXA5 HOXA7 HOXB1 HOXB13 HOXB3 HOXC13 HOXD1 HOXD12 HOXD13 HPDL HPN HPSE HR HRG HRH3 HS3ST1 HS3ST3A1 HS3ST4 HS3ST5 HSD17B8 HSPA1A HTR1D HTR7 HTRA1 HTRA3 HUS1 HYAL4 ICA1 ICA1L IDUA IFI35 IFIT3 IFNE IFT46 IGF2 IGFBP3 IGFBP5 IGFBP6 IGFBPL1 IGFL2 IGFL4 IGFN1 IGSF1 IGSF21 IHO1 IKZF3 IL11 IL13RA2 IL15 IL17D IL1A IL1RAPL1 IL24 IL32 IL34 IL37 IL6 IL6R INHA INHBA INHBB INHBE INKA2 INSIG1 INSM1 INSYN2B IPCEF1 IQSEC2 IQSEC3 IRAG1 IRAG2 IRAK1 IRF4 IRF8 IRX4 IRX6 ISM1 ITGA1 ITGA2 ITGA7 ITGAX ITGB3 ITGB8 ITIH5 ITM2A ITPK1 ITPKA ITPR1 ITPRID1 ITPRIPL1 IZUMO4 JAG2 JAK3 JAKMIP3 JAZF1 JOSD2 JPH3 JPH4 JUN JUNB KANK3 KBTBD11 KCNA2 KCNA3 KCNA5 KCNB1 KCNC1 KCNC3 KCND1 KCND2 KCNE3 KCNH1 KCNH2 KCNH8 KCNJ2 KCNJ8 KCNK12 KCNK3 KCNK6 KCNMA1 KCNMB1 KCNMB3 KCNN1 KCNN3 KCNN4 KCNQ1 KCNQ2 KCNQ3 KCNS3 KCP KCTD12 KDM4E KDR KEL KHDC1L KHDC3L KIAA0319 KIAA0825 KIF12 KIF1A KIF5A KIRREL2 KIT KLF17 KLF18 KLF2 KLF4 KLF9 KLHDC8A KLHL13 KLK1 KLK13 KLK6 KLK7 KLK8 KLKB1 KLRB1 KLRG1 KNDC1 KRABD2 KRCC1 KREMEN2 KRT7 KSR2 L3MBTL3 LAMA1 LAMA2 LAMA3 LAMA4 LAMB3 LAMC1 LAMC2 LASP1NB LCN12 LCP2 LEFTY1 LEFTY2 LELP1 LENG9 LEUTX LGALS3 LGALS8 LGI2 LGI4 LGR5 LGR6 LHFPL4 LHFPL6 LHX1 LILRB1 LIM2 LIMCH1 LIMS2 LMOD1 LMX1B LOC105369787 LOC105370092 LOC105375816 LOC105375817 LOC112268067 LOC112268458 LOC400499 LOC728392 LONRF2 LONRF3 LOX LOXL1 LOXL2 LOXL3 LOXL4 LPAR4 LRATD1 LRCH3 LRFN1 LRP11 LRP1B LRRC15 LRRC2 LRRC27 LRRC34 LRRC37A3 LRRC4B LRRC55 LRRC56 LRRK1 LRRN3 LRRN4 LRRTM4 LSG1 LTB LTBP2 LURAP1L LY6H LYNX1 LYPD1 LYPD6B LYST MACROH2A2 MAEL MAFA MAFB MAGEB3 MAGEC1 MAGEL2 MAGI2 MAL2 MAMLD1 MAOB MAP1A MAP1LC3A MAP3K13 MAP3K7CL MAP6D1 MAP7D2 MAPK10 MAPK11 MAPK13 MAPK4 MAPK8IP2 MAPRE3 MARCHF11 MARCHF4 MARCKS MATK MBLAC2 MBNL2 MBNL3 MBOAT1 MCC MCCC2 MCTP2 MDFIC ME3 MEF2C MEFV MEI4 MEIOB MEIS2 MEIS3 MFAP5 MFSD6 MFSD6L MGARP MGAT4A MGAT4C MGLL MGST2 MICAL2 MICALL2 MID1 MINAR1 MIPOL1 MISP MIXL1 MKRN3 MLLT3 MLLT6 MMAB MME MMEL1 MMP11 MMP24 MN1 MNS1 MNX1 MOGAT3 MOV10L1 MPP2 MRC1 MRC2 MROH1 MRPL48 MSI2 MSRB3 MT1G MT1H MT1M MT1X MTA2 MTMR7 MTSS1 MUC16 MUC19 MUC4 MUCL3 MX1 MXRA5 MXRA7 MXRA8 MYBPC2 MYBPC3 MYCL MYCT1 MYH11 MYH14 MYH15 MYH2 MYH7B MYL4 MYO15B MYO1F MYO3B MYOCD MYOM2 MYORG MYRIP MYT1 NABP1 NACAD NAP1L2 NAT16 NAV2 NBPF20 NBPF8 NCALD NCBP2 NCBP2AS2 NCCRP1 NCF2 NCKAP1L NCR3LG1 NDRG2 NEB NECAB1 NECTIN4 NEFH NEFL NEFM NEIL1 NEK10 NELL1 NELL2 NETO1 NETO2 NEURL1 NEXMIF NFATC4 NFIX NGEF NGF NGFR NHLH2 NIBAN1 NID1 NID2 NINJ2 NIPAL1 NIPAL4 NKD1 NKD2 NKG7 NKRF NKX1-2 NKX3-1 NKX6-1 NLGN4X NLRC3 NLRP1 NLRP10 NLRP11 NLRP4 NLRP7 NMD3 NME5 NMNAT2 NMNAT3 NMU NNMT NNT NODAL NOG NOS1 NOS1AP NOS2 NOS3 NOTCH3 NOVA1 NOVA2 NPAS1 NPAS2 NPFFR2 NPL NPNT NPPB NPR2 NPTX1 NPTX2 NPW NPY1R NR2F2 NR4A2 NR4A3 NR5A1 NR5A2 NRBP2 NRG1 NRG2 NRG3 NRIP3 NRK NRN1L NRXN1 NRXN2 NSD1 NSG1 NSUN7 NT5E NTF3 NTF4 NTN4 NTNG2 NTRK3 NTS NUDT10 NUDT11 NUDT7 NUTM1 NXPH4 NYNRIN NYX OAS3 OC90 OCA2 ODAD3 OLFM2 OLFML3 OLIG3 ONECUT2 OPA1 OPCML OPRK1 OPTN OR2AG2 OR3A1 OR3A2 OSGIN1 OSMR OSR1 OTOF OTUB2 OTUD1 OTUD7A OTX2 P2RX1 P2RX2 P2RY2 P3H2 P4HA2 PABPC5 PAIP2B PAK2 PALM PAM PAMR1 PANX2 PAPPA2 PAQR5 PARD6G PARL PAX2 PAX5 PAX6 PCBP3 PCDH11X PCDH17 PCDH19 PCDH7 PCDH9 PCDHA2 PCDHA3 PCDHAC2 PCDHB12 PCDHB13 PCDHB15 PCDHB16 PCDHB3 PCDHGA12 PCDHGA6 PCDHGA8 PCLAF PCLO PCSK1 PCSK4 PCSK5 PCSK9 PCYOX1L PCYT1A PDE12 PDE1C PDE2A PDE4C PDGFB PDGFRA PDLIM3 PDZD4 PEG3 PELI1 PGAP4 PGRMC1 PHF24 PHOX2A PIANP PID1 PIERCE2 PIEZO2 PIGX PIK3IP1 PIK3R5 PIM2 PIP5KL1 PITX1 PITX2 PIWIL2 PKD1L1 PKP1 PLA2G3 PLA2G4C PLAAT5 PLAC8 PLAGL1 PLAU PLAUR PLCD1 PLCG2 PLD5 PLEKHA2 PLEKHA4 PLEKHB1 PLEKHG1 PLEKHH3 PLIN2 PLIN4 PLK2 PLK5 PLPP1 PLPP4 PLPPR2 PLPPR3 PLPPR4 PLXDC1 PLXNA4 PLXNB3 PLXNC1 PLXND1 PM20D2 PNCK PNMA2 PNMA5 PNMT PNOC PNPLA7 PNPO PODN POFUT4 POLR2H POPDC2 POPDC3 POSTN POU4F3 PPARA PPFIA3 PPFIA4 PPFIBP2 PPM1E PPP1R13B PPP1R14C PPP1R17 PPP1R1B PPP1R2 PPP1R3F PPP2R2B PPP4R3C PRAC1 PRAC2 PRAM1 PRAMEF1 PRAMEF12 PRAMEF14 PRAMEF2 PRAMEF20 PRAMEF6 PRAP1 PRDM1 PREX2 PRICKLE1 PRICKLE2 PRKACB PRKCE PRKCG PRKD1 PRKG1 PRLR PROCR PROS1 PRPH PRPH2 PRR15 PRR16 PRR20G PRR35 PRR36 PRR5L PRRG2 PRRG3 PRRG4 PRRT2 PRRT4 PRRX2 PRSS1 PRSS16 PRSS21 PRSS23 PRSS27 PRSS36 PRTG PRXL2A PRXL2C PSD PSMD5 PTCH2 PTCHD1 PTGER4 PTGIS PTGS2 PTH1R PTHLH PTPN5 PTPN7 PTPRB PTPRE PTPRH PTPRN PTPRN2 PTPRR PTPRS PTPRT PTPRZ1 PTX3 PURG PWWP3B PXDC1 PXYLP1 PYCARD PYCR1 PYGB PZP QPCT RAB27B RAB29 RAB37 RAB3A RAB3D RAB40B RAB42 RAB6B RAB7B RAC3 RAD21L1 RADIL RADX RAI2 RAMP1 RAMP2 RASAL1 RASAL2 RASD1 RASEF RASGRP2 RASGRP4 RASIP1 RASSF4 RASSF5 RASSF9 RBBP8NL RBFOX1 RBFOX3 RBKS RBM11 RBMXL2 RBP1 RBP4 RBP5 RBP7 RCAN1 RCAN2 RD3 REDIC1 REEP6 RELL2 REM2 REPS2 RERGL RETREG1 RFC4 RFPL2 RFPL4A RFPL4B RFX2 RGL3 RGN RGS17 RGS2 RGS4 RGS6 RHOBTB1 RHOF RHPN1 RHPN2 RIMS2 RIMS4 RIPPLY3 RND3 RNF128 RNF150 RNF152 RNF168 RNF180 RNF212 RNF32 RNF39 RNF43 ROBO4 ROR2 RPH3AL RPL10L RPL35A RPL39L RPS4Y1 RPS6KA6 RRAD RRAGD RSPO1 RTL3 RTL9 RUBCN RUBCNL RYR3 S1PR3 SAA1 SAMD11 SAMD12 SAMD14 SAP25 SARM1 SATB2 SBK2 SBSPON SCAMP5 SCARA5 SCARB1 SCARF1 SCGB3A2 SCIN SCN3B SCN9A SCNN1B SCNN1D SCNN1G SCRT1 SCUBE1 SCUBE2 SCX SDC2 SDK1 SDK2 SDR42E1 SELENOV SEMA3C SEMA3F SEMA3G SEMA5A SEMA5B SEMA6B SEMA6C SEMA6D SENP5 SERPINA1 SERPINB5 SERPINB7 SERPINF1 SERPINI1 SERTM2 SETD6 SEZ6 SEZ6L SEZ6L2 SFRP1 SFRP2 SFRP5 SGIP1 SGMS2 SH2D3C SH2D4A SH3BGR SH3GL2 SH3GL3 SHANK1 SHC2 SHE SHFL SHISA2 SHISA9 SHISAL1 SHMT1 SHOX2 SHROOM4 SIGIRR SIGLEC11 SIGLEC14 SIM1 SIX3 SKAP2 SLA SLAIN1 SLC16A10 SLC16A3 SLC16A4 SLC16A7 SLC16A8 SLC16A9 SLC17A6 SLC1A1 SLC1A6 SLC22A17 SLC22A2 SLC22A3 SLC22A31 SLC23A2 SLC24A2 SLC24A3 SLC25A16 SLC25A21 SLC25A35 SLC27A2 SLC27A6 SLC29A2 SLC29A4 SLC2A10 SLC2A4 SLC30A2 SLC30A3 SLC34A2 SLC35F1 SLC35G2 SLC37A1 SLC38A1 SLC38A3 SLC38A4 SLC39A4 SLC39A8 SLC41A2 SLC43A2 SLC44A2 SLC44A5 SLC47A1 SLC49A3 SLC51A SLC52A1 SLC52A3 SLC5A5 SLC5A7 SLC66A2 SLC66A3 SLC6A11 SLC6A12 SLC6A13 SLC6A15 SLC6A2 SLC6A3 SLC6A7 SLC6A8 SLC7A1 SLC7A3 SLC7A5 SLC7A8 SLC8A1 SLC8A2 SLC8A3 SLC9A2 SLC9A4 SLC9A5 SLC9A9 SLCO4A1 SLCO5A1 SLFN5 SLIT1 SLIT2 SLIT3 SLITRK1 SLITRK2 SLITRK4 SMARCA2 SMARCD3 SMCHD1 SMCO4 SMIM10 SMIM10L2A SMIM43 SMPD3 SMPX SMTNL2 SNAI2 SNAP25 SNCA SNCB SNCG SNED1 SNPH SNTA1 SNTG2 SORBS2 SORCS2 SOWAHC SOX11 SOX30 SOX5 SOX8 SP140 SP5 SP9 SPATA17 SPATC1L SPDYC SPHK1 SPIB SPIN2A SPMIP5 SPOCD1 SPON2 SPP1 SPRED3 SPSB4 SPTB SPTBN4 SQOR SRARP SRPX SRPX2 SRRM3 SRRM4 SRSF12 SSC5D SSH3 SSPN SSRP1 SSTR1 SSTR2 ST8SIA1 ST8SIA2 ST8SIA3 ST8SIA5 STAC2 STK32B STMN3 STOM STOX2 STX11 STX1B SUGCT SULT1A1 SULT1A2 SULT1C4 SULT6B1 SUN3 SUSD4 SUSD5 SV2B SV2C SVIP SYBU SYCP2 SYCP3 SYN2 SYN3 SYNE1 SYNE4 SYNGR3 SYNPO SYT1 SYT10 SYT12 SYT13 SYT17 SYT2 SYT3 SYT4 SYT9 SYTL2 TAFA2 TAFA4 TANC2 TAPBPL TBC1D23 TBC1D30 TBC1D8B TBC1D9 TBL1Y TBX1 TBX18 TBX2 TBX22 TBX3 TBX4 TBX5 TBXT TCAF1 TCEAL5 TCERG1L TCF7L1 TCHH TCHP TCL1A TCN2 TDRD1 TDRD15 TDRD9 TENM1 TENM2 TENT5A TENT5C TERF1 TEX13B TEX13C TEX13D TEX15 TFAP2A TFAP2E TFCP2L1 TFEC TFPI TGFA TGFB1I1 TGFB2 TGFBI TGM5 THBS1 THBS2 THBS3 THBS4 THEM6 THEMIS2 THPO THSD7A THUMPD2 TICAM1 TIE1 TIGIT TIMP3 TINCR TKFC TLCD2 TLCD3B TLE2 TLE5 TLE6 TLR2 TLR6 TLR7 TLX2 TM4SF1 TM4SF18 TMCC3 TMEFF2 TMEM106C TMEM108 TMEM109 TMEM121 TMEM121B TMEM123 TMEM130 TMEM132C TMEM132D TMEM145 TMEM156 TMEM164 TMEM178B TMEM179 TMEM200A TMEM215 TMEM271 TMEM278 TMEM35A TMEM38A TMEM44 TMEM59L TMEM64 TMEM74 TMEM74B TMEM86A TMEM88 TMEM8B TMOD2 TMPRSS11E TMPRSS13 TMPRSS2 TMSB15A TMTC1 TNF TNFAIP2 TNFRSF10B TNFRSF13B TNFRSF9 TNFSF13 TNFSF4 TNFSF8 TNFSF9 TNK2 TNNC2 TNNI3 TNNT1 TNRC18 TNXB TOR4A TOX TOX3 TP53I11 TPBGL TPPP TPRX1 TRABD2A TRANK1 TRDN TREML2 TRHDE TRIM16 TRIM43 TRIM43B TRIM46 TRIM48 TRIM49 TRIM49B TRIM49C TRIM51 TRIM58 TRIM60 TRIM64 TRPC6 TRPM2 TRPM4 TRPV2 TSHZ3 TSKS TSNAXIP1 TSPAN11 TSPAN18 TSPAN2 TSPAN7 TSPO TSTD1 TTC22 TTC29 TTC34 TTLL11 TTLL6 TTYH1 TTYH2 TUBB4A TUNAR TXNIP TYSND1 TYW2 UAP1L1 UBE2L6 UBXN10 UBXN7 UCP2 UGP2 UGT3A1 UGT8 ULBP2 UMODL1 UNC5A UNC5B UNC79 UNCX UPP1 USH2A USP13 USP3 USP44 USP6 UTF1 VASH2 VAT1L VAV1 VCAN VCX VCX3A VCX3B VENTX VEPH1 VGF VGLL2 VGLL3 VIL1 VIT VSIG1 VSIG2 VSTM2B VSTM4 VTCN1 WDR53 WFDC10B WIPF3 WIPI1 WLS WNK4 WNT2B WNT4 WNT5B WNT7A WNT8A WNT9B WSCD2 WT1 XCL1 XDH XIRP1 XK XKR4 XXYLT1 XYLT1 YAF2 YPEL2 ZAN ZAR1 ZBTB16 ZBTB7C ZC3H12C ZC3H12D ZC3HAV1L ZCCHC12 ZDHHC11B ZDHHC15 ZEB2 ZFHX3 ZFP3 ZFP36L2 ZHX2 ZIC2 ZIC5 ZMAT1 ZMAT4 ZMYND15 ZNF208 ZNF22 ZNF257 ZNF280A ZNF280D ZNF296 ZNF354A ZNF354C ZNF385B ZNF385C ZNF391 ZNF439 ZNF454 ZNF467 ZNF469 ZNF483 ZNF486 ZNF490 ZNF503 ZNF528 ZNF534 ZNF560 ZNF563 ZNF578 ZNF600 ZNF626 ZNF630 ZNF662 ZNF676 ZNF699 ZNF717 ZNF723 ZNF727 ZNF728 ZNF831 ZNF844 ZNF862 ZNF879 ZNF98 ZSCAN1 ZSCAN4 ZSWIM5

Column: MOL2-16-683-s002.xlsx-Supplemental_Table_8-Unnamed_1
Caption: 2102EP‐C1, and 2102EP‐DNMT3BKD cells. The identity of the overlap genes is provided in Table **S8**  Table S8. Differentially expressed genes common to 5‐aza resistant down/cisplatin resistant up, 5‐aza resistant down/DNMT3BKD down, or cisplatin resistant up/DNMT3BKD down with ≥ 1.5 fold‐change and FDR ≤ 0.01  Click here for additional data file
Genes (233): AARD ABCG1 ACP3 ACTN3 ADAD2 ADGRE1 AICDA ALPK3 ALX4 AMPH APC2 APOC1 ARRDC2 ARX ATP1A3 BAIAP3 BST2 C10orf95 C5orf63 CABP7 CACNA1B CACNG7 CALCR CAMKV CARMIL3 CBFA2T3 CBLN1 CBX8 CCDC190 CCR3 CELF4 CELF5 CFAP46 CGAS CHST9 CLEC4D CLEC6A CNTFR CNTN1 COL6A6 COL9A1 COMP CORO1A CPLX1 CRIP1 CRLF1 CRYGD CRYM CSH1 CSH2 CSMD1 CTNND2 CTSF CYP4X1 DAB1 DCLK3 DDX43 DIRAS1 DLK1 DLL3 DLX4 DMRTB1 DND1 DNMT3B DNMT3L DPPA3 DPPA5 DTX1 DUXB ECEL1 EFNA2 ELAVL3 EMILIN1 EN1 EVPL FABP7 FAM9C FBXL13 FBXL16 FGF4 FLRT1 FNDC1 FOXD3 FRG2C GABRA3 GDF3 GPX2 GRIK3 HLA-DOA HORMAD1 HOXA10 HOXA13 HOXC13 HPDL HUS1 HYAL4 IQSEC2 IRX4 KCNC3 KCNJ8 KCNK12 KCNN1 KDM4E KEL KHDC1L KHDC3L KLF17 KLF18 KLHDC8A LASP1NB LEUTX LHFPL4 LMX1B LNX1 LRP1B LRRC4B MAGI2 MAPK4 MAST1 MATK MEIOB MINAR1 MMEL1 MNX1 MT1H MXRA8 MYH13 MYH14 MYRIP NCCRP1 NCKAP1L NEFL NEFM NHLH2 NKX6-1 NLRP4 NPTX1 NPTX2 NPW NPY1R NR5A1 NRN1L NXPH4 OC90 OLFM2 P2RX2 PAX2 PAX5 PCSK1N PCSK9 PDE1C PIANP PLK5 PNCK PNMA2 PPFIA3 PPP1R1B PRAMEF1 PRAMEF14 PRAMEF20 PRKG1 PRPH PRR35 PRRG3 PRRT4 PRSS21 PRXL2A PSORS1C2 PTH1R PYCARD PYCR1 QPCT RAB42 RASEF RASGRP2 RBP4 RFPL2 RFPL4A RGN RGS4 SCARA5 SCNN1B SEMA6B SEMA6D SEPTIN3 SHANK1 SLC1A6 SLC6A3 SLITRK2 SNCA SNTG2 SPON2 SSTR2 ST8SIA3 STAC2 STAR SUN3 SYCP2 SYCP3 TCHH TDRD1 TDRD15 TEX13B TLCD3B TLE2 TLE6 TMEM132D TMEM150C TMEM200A TMEM266 TMEM59L TMEM88 TNFRSF10B TNNI3 TPRX1 TRH TRIM43 TRIM60 TRPM2 TRPM4 TSTD1 TUBB4A USP6 ZAR1 ZC3HAV1L ZFP3 ZNF208 ZNF280D ZNF662 ZNF717 ZNF723 ZNF727 ZNF98

Column: MOL2-16-683-s002.xlsx-Supplemental_Table_8-Unnamed_2
Genes (201): ABCG1 ACTN3 ADAD2 ADGRE1 ADGRF5 AICDA ALPK3 AMPH APC2 ARRDC2 ARX ATP1A3 BAIAP3 C5orf63 CABP7 CACNA1B CACNG7 CALCR CAMKV CARMIL3 CBFA2T3 CBLN1 CCDC190 CCR3 CELF4 CELF5 CFAP46 CGAS CHST9 CLEC4D CLEC6A CNTFR CNTN1 COL9A1 CORO1A CRIP1 CRLF1 CRYGD CSMD1 CTNND2 CTSF CYP4X1 DAB1 DDR2 DDX43 DIRAS1 DLK1 DLL3 DLX4 DMRTB1 DNAH11 DNMT3B DPPA3 DPPA5 DTX1 DUXB EFNA2 ELAVL3 EMILIN1 EN1 EVPL FBXL13 FBXL16 FGF4 FLRT1 FNDC1 FRG2C GABRA3 GDF3 GRIK3 HLA-DOA HORMAD1 HOXA10 HOXA13 HOXC13 HPDL HUS1 HYAL4 IQSEC2 IRX4 KCNJ8 KCNK12 KCNN1 KDM4E KHDC1L KLF17 KLF18 KLHDC8A LASP1NB LEUTX LHFPL4 LMX1B LRP1B LRRC4B MAGI2 MAPK4 MAST1 MBD3L2 MBD3L2B MEIOB MMEL1 MT1H MXRA8 MYH13 MYH14 MYRIP NCCRP1 NEFL NEFM NEURL1 NHLH2 NKX6-1 NLRP4 NPTX1 NPTX2 NPW NPY1R NR5A1 NRN1L NXPH4 OC90 OLFM2 PAX2 PAX5 PCK2 PCSK1N PCSK9 PDE1C PHOX2A PIANP PLK5 PNCK PNMA2 PPFIA3 PPP1R1B PRAMEF1 PRAMEF14 PRAMEF15 PRAMEF20 PRAP1 PRKG1 PRPH PRR35 PRRG3 PRRT4 PRSS36 PSORS1C2 PTH1R PYCARD PYCR1 QPCT RAB42 RASEF RASGRP2 RBP4 RFPL2 RFPL4A RGN RGS4 SCNN1B SEMA6B SEMA6D SHANK1 SLC1A6 SLC38A3 SLC6A3 SNTG2 SPON2 ST8SIA3 STAR SUN3 SYCP2 SYCP3 TCHH TDRD1 TDRD15 TEX13B TLE2 TMEM132D TMEM150C TMEM200A TMEM59L TMEM88 TNFRSF10B TNNI3 TPRX1 TPRX2 TRH TRIM43 TRIM60 TRPM2 TRPM4 TUBB4A USP6 ZC3HAV1L ZFP3 ZNF208 ZNF280D ZNF662 ZNF717 ZNF98
